Source: Rummagene, which extracts columns of genes from supplementary tables. Genes are given as human symbols even where the study used another organism, and not in the table's order.

Genes (6): PRDM2 APC GSTP1 RASSF1 MGMT SOCS1
Column: v1.xml-Table_2-Gene

Paper: PMC2948626
